Source: Rummagene, which extracts columns of genes from supplementary tables. Genes are given as human symbols even where the study used another organism, and not in the table's order.

Genes (30): CCN5, PKP3, TMEM125, DES, PRSS8, MGP, DAPL1, KLK6, SFRP1, B3GNT3, GEM, SCNN1A, PAX8, CLDN4, HBA2, KLK8, SGCA, DPT, CNN1, AOC3, ELF3, EPCAM, DACT3, PI16, PIMREG, ACTG2, MFAP4, TMEM139, NMU, TMPRSS4
Column: 12672_2025_2710_MOESM3_ESM.docx-1-Name

Genes (29): ABCA8, LHX2, KLHL14, PEX5L, SGCG, SULT1C2, CP, ZIC1, ITLN1, LIX1, GADL1, LHX9, BNC1, SOX17, CDKN2A, HBB, TFAP2A, SLC4A11, SFRP1, REEP1, MECOM, EHF, SPON1, ADH1B, MAL, MCM10, WNT2B, MUC1, OGN
Column: 12672_2025_2710_MOESM3_ESM.docx-2-Name

Genes (50): NUSAP1, CDT1, MKI67, CAV1, CCNE1, CCNB2, KLK8, MAOB, CENPF, S100A2, TMPRSS4, GFPT2, SLC4A11, DEFB1, CDC45, MAL, DTL, PROM2, BLM, CD24, DCN, PMP22, PDLIM3, ELF3, NCAPG, PLPP1, PIMREG, SLC2A1, PSAT1, BMP2, KIF20A, BUB1B, ESPL1, MMP7, SFN, MUC1, AURKA, RRM2, HBB, PAX8, UHRF1, FOLR1, MMP28, PCLAF, BIRC5, CDKN2A, CP, POC1A, SFRP1, NCAPH
Column: 12672_2025_2710_MOESM3_ESM.docx-3-Name

Paper: PMC12179031
